Source: Rummagene, which extracts columns of genes from supplementary tables. Genes are given as human symbols even where the study used another organism, and not in the table's order.

Genes (1981): ZSCAN32, RASGRF1, HIF3A, S100A1, PRPSAP1, UBE2O, GPATCH4, ZMYND8, FXYD5, TRIM15, ARHGAP40, TMC6, PCNX2, E4F1, MTURN, PKMYT1, TMEM184B, DISP1, SULT2B1, GNPAT, ACTN2, PRDM7, MYEOV, CLEC20A, UQCC1, TBCD, BAIAP2L1, LYPD5, CORO1C, HOXC9, NOTCH2NLC, POR, FOXD1, DDX52, CDC42EP4, ZNF180, ABCB10, CD300LF, HES6, DEGS1, ZNF587B, ZBP1, LMNA, YY1AP1, COX6B1, ARFRP1, RUNX1, CTSE, NDUFS2, AP2S1, ATF4, CA14, MRPL24, S100A3, EEF2K, RAB40B, PLEKHM1, RELB, POMK, LETM2, GDPD4, LAMB3, CAPN15, TMEM45B, ENTPD6, ZNF573, QPCTL, CDC42BPA, SH3PXD2B, GTF3A, NR2E3, APOBEC4, AP2A1, KCNK1, CALML4, PNKP, DUS2, PLEKHO1, GSDMD, ADGRG1, RABGAP1L, PDZD7, PLEKHS1, ESYT2, RABAC1, POLM, JOSD2, MIDEAS, CFB, PLEKHG5, COL16A1, MRPS14, EFCAB10, MYH11, LENG1, SNX27, IRGQ, PLEKHA6, KIF26B, GPR4, GFOD1, TMPRSS5, ZNF385C, SBF1, MAP1LC3C, COQ8B, CREB3L3, VARS1, MSL3B, FMO5, RNF19A, LAMC1, ARHGAP35, CDK5RAP2, HOXA6, CD247, VTI1A, XPR1, TRIM55, CAPN12, SDE2, EPHA4, EMP2, GPNMB, H2AC20, AOC1, ELK4, ZNF517, ACBD6, ATG4B, AFAP1L2, TSPAN3, EXOC3L4, TUBB3, F11R, PLA2G2E, CRAMP1, NTPCR, NIT1, NDUFA7, CD9, NQO1, ASPHD2, IFI16, LIMA1, COTL1, XYLT2, METTL23, MAP1LC3A, SLC44A4, RNF223, USP31, DEDD, NSMCE2, GBA1, ZNF48, FGFR2, VWA3B, ZNF160, MYH14, SPATC1L, SETD1A, HMGA1, TAC4, MAD1L1, ATAD1, PIAS3, TRIM27, CANT1, MALL, LMTK1, SNX8, RAD21L1, EGR4, KRTCAP2, PRKAB1, POMT2, EFNA5, ALDH9A1, DLX6, KIAA2012, ANKRD35, MCHR1, MTERF4, LYPD8, FASN, LHPP, EPOP, ZBED6, C1orf115, ZC3H18, STK35, AACS, LRRC36, ADPRHL1, ZNF784, HECW1, PARP4, ALG1, ST6GALNAC1, TG, CAPG, ATG9B, STON2, RDH13, MCM3, HOXB8, RBCK1, BCL11B, KCNJ10, GSPT1, CERS4, ZNF17, ETV6, FAM53A, THBS3, ZNF772, CCDC57, BAIAP2, OLFM4, CCHCR1, RPTOR, TPM4, RXRG, ELMO3, RPS15A, EPRS1, ABL2, HS3ST1, DNAJB1, FHL3, PLEC, F5, FOS, OASL, TFRC, ENGASE, CYTH4, ARHGEF11, GHRHR, BIN1, TXNIP, LRRIQ4, STAMBPL1, U2AF2, ANKRD2, ZNF250, PTPRH, ZNF233, TRIL, CTSH, AGAP1, ARF1, GLG1, FLT1, QTRT1, C1orf35, RFPL2, CES3, TRRAP, COL11A2, CYTH3, NMT1, D2HGDH, TNFSF4, MR1, PRR12, PRPF3, PI16, DTYMK, ARMH3, STX1A, CHRAC1, IQCK, CARD10, GPC1, HACL2, CBX8, NHERF2, ZNF112, MINDY1, DENND3, SF3B4, SLC22A5, FBXL8, COL9A3, NDRG4, HPCAL1, PTPRF, ID2, CYP2E1, ZDHHC7, DNAH3, JAKMIP2, TBX19, RXFP4, GRAMD1B, ADAMTS4, LPAR5, IKZF3, DISC1, XRCC3, VPS35L, MCL1, METTL13, ZNF414, OR1J2, ARHGAP27, CPNE4, MGAM2, CAPNS1, PLXNA2, DENND4B, ZNF552, KHDC4, ZNF773, ZNF530, CPLX1, CRYZL2P-SEC16B, PPP1R12C, H1-3, TPCN1, IGSF8, MCFD2, LUC7L3, CCR10, SPART, TTC3, PKDCC, ZNF480, AHCYL2, BCR, ILDR2, USP30, CENPF, C6orf132, GSG1, TACC2, RHOU, SAMD4B, ERCC2, CTU1, ESCO1, CDH15, TMEM9, RARG, RHPN1, SUN1, MYO1F, MROH6, SIRPB2, KRT19, ZNF398, GBX1, ATG4D, SNAI3, ACBD3, RBBP5, ITPRIP, ZNF284, CDK5RAP3, CGN, CRIM1, TEAD3, UNC5CL, ABCB8, GJC2, SAMM50, NES, ZNF417, HOXB6, DGKD, METTL9, INAFM1, COX19, NUP210L, NPC1L1, CLDN4, ZFYVE28, FAIM2, MPG, JPT1, BLVRB, UBE2S, AHCTF1, CXCL17, FXYD3, ZNF615, ABCB9, PMEL, CDR2L, KAT6A, SYMPK, TBXAS1, EMP1, MYO10, ATOX1, PRCD, HOXA9, PPP2R2D, MSX2, CSRP1, PISD, ID1, SLC16A3, MICAL2, DTX1, CACYBP, SLC52A3, HS3ST5, UNC13D, CCDC190, WNT9A, TDRD5, ZNF473, ALDH3B1, ANKRD40, SLC22A23, CACNG6, DMWD, INTS7, DDX60L, RPS6KA2, POGZ, HJV, KCNH1, ERN1, MRPL55, SULT1C2, ALKAL2, COPZ2, BROX, C1orf116, B3GALNT2, TNRC18, PLEKHN1, GON4L, SPRED2, LSM12, AXIN1, PGP, NEK7, CYB5R3, CCSAP, SPHK2, MCM5, ATAD2, SOCS1, ZNF672, NRP1, MTR, TRIM11, PKD1, CFAP73, ZNF83, ATP6V0A1, CTNNBIP1, GMDS, PLCD3, FOXL1, DPP9, LYSMD1, MYBPC1, THAP4, ATP11A, SCARB2, ZNF776, RPL13, STX6, UBN2, SLC25A44, UHMK1, PDCD7, KCNC3, TYMP, BBC3, NOM1, RASSF5, NTSR1, SLC38A8, ZMIZ2, TATDN3, SLC52A2, ARID4B, RALB, PLXNB2, ARHGAP30, FIRRM, TIMM17A, VPS28, BOK, SLC23A2, INF2, PLEKHA1, XDH, ZNF611, PRX, GNAL, ADAR, RPRD2, ITGB4, TM4SF5, AP1S3, TBX3, EFHC1, TOMM20, BCL3, LOC112268067, NOS1AP, FCRLB, ZC3H3, SRCAP, IGF2BP3, RGS10, CCL20, MED15, CCDC181, PAX6, BAIAP3, CDK12, TEP1, NVL, MARK1, MSRB1, LTBP4, TMEM176B, ERCC1, NIBAN1, PIEZO1, SERTAD4, S100A16, MCC, OPA3, LIX1L, PARP10, STUM, CDH3, AVPR1B, RASSF4, H2AC13, PRKCG, PPP1R1B, MIF, NME7, MYOM3, CEACAM3, ZNF610, TMEM238, ICAM3, HOXB7, PPDPF, CPA6, NDUFA10, CTSZ, PRAF2, NUF2, BPNT1, FOXC2, CAPS, USF1, CHST3, BDH1, C1orf21, PEA15, CDKN2D, LYRM1, FHAD1, SIRT7, FHL2, TINAG, PRMT1, CFAP45, PLCD1, MAPKAPK2, MACROH2A2, ATP1B1, C1QL1, H2BC17, FES, MKI67, ERFE, ZNF614, ADTRP, TRPV3, PIGM, BIN3, LCN2, RHBG, LY9, AXL, DSTYK, MLPH, HOMER3, RIPOR1, BAHCC1, TBCE, PPP1R12B, TGFB1I1, ZNF45, MEAK7, MEST, COL23A1, ATXN10, PHKG2, ZNF584, ADAM9, GNA12, PLCG2, GNG8, CRIP2, IFT54, COQ8A, IL19, HROB, EEPD1, S1PR5, RGCC, KRT17, B4GALT3, RTEL1, SNED1, LSM14A, HDAC4, RPS6KC1, LOXL4, VPS72, HOXA3, NRN1L, MED16, GRB7, POLR3K, FERMT1, ALOX5, HAGHL, LGALS8, RSPH14, KREMEN2, GJB4, SULT6B1, GOLT1A, RHBDF1, SDR42E2, PCSK6, CAPN8, CLIC1, YIF1B, PER1, MMP11, NSMF, SLC39A1, ANGEL2, SPATS2L, PAQR6, NAT16, WNT10A, C19orf33, S100A14, MIXL1, ITGB3, PGCKA1, ISG20L2, ATXN1L, USP40, SPO11, SFN, CACNA2D4, BOLA1, PTPN7, MTX1, TTYH1, ACP6, LEFTY1, NAPSA, NAPEPLD, SNAP47, SLC30A10, ACSF3, MEGF6, DNM2, RHPN2, ZNF274, SMAGP, TMEM248, DFFB, SFTPA2, SARS2, PMEPA1, GRHL2, FOSB, FDFT1, TRAPPC9, TMEM92, CAMK2N1, FIGNL1, ENC1, FGF1, C1orf74, S100P, ZNF629, ZNF678, RTL6, MAL2, SLC7A6, OTUD7B, COG2, RAB34, NICOL1, CAMK1G, SKA2, ADAM8, SMG9, WTIP, CORO7-PAM16, VANGL1, TTC7B, TIMM50, WNT7A, GUK1, ACTN1, PROCR, TELO2, KRI1, ADSS1, PADI1, MUC3A, HGFAC, NWD1, RAB3GAP2, CCDC61, SLC22A4, SYNGR3, UQCC4, SLC35F3, PHLDA3, HOXB9, SHC1, RNASEH1, CEACAM7, C1QTNF6, GLMP, MDM4, ANKRD9, HDAC5, COQ7, CYP27C1, IQSEC3, CNIH3, LIN9, OSCAR, FBXO46, ATP2B4, AHNAK2, ENTREP3, WWP2, RNF215, BMERB1, DCLRE1C, RASIP1, ZNF223, ZBTB32, MISP, CBLC, SMIM36, SPOCD1, UBE2Q1, FBXO41, NAXE, TNNT2, NBPF11, SERPINB1, THEM4, PI4KB, ADSS2, SMG5, ZNF444, ITGB1, ILKAP, FFAR4, FLYWCH1, KPNA7, KLK6, SIRT2, SAP30BP, PRICKLE4, MAPK8IP3, F12, SEC16B, KIAA1217, MYPOP, DMPK, LTAP1, DNMT3A, ZNF324, CDH23, PAOX, SRCIN1, SHISA2, FGFR4, CLRN3, FLAD1, PSMD4, ESPNL, IRX3, JPT2, H1-1, LGR6, ZNF581, PGBD2, MPPE1, PLAAT2, FAM110A, CIMIP2C, RAB11FIP3, SH2B1, VILL, SHE, SH2D2A, VANGL2, PLEKHH2, MLC1, LTB4R, AMHR2, KPNA2, RAB17, NCF2, SACK1D, ARL8A, CERS2, TUBA4A, USF2, IRX5, MAP3K14, SCAF1, SLC16A5, UBE2T, CRTC2, ELF3, CYP2B6, CYP4F3, SUSD4, CDC42EP5, PRSS33, TUBGCP2, ZNF837, TMPRSS4, NUDT21, PYROXD2, FXYD1, MPP3, LY6G5C, DPYSL2, GLRX2, TMEM160, ARMC7, TFAP4, MET, OSBPL7, KIAA0513, RAB31, ITLN2, PLB1, DGAT1, RASAL1, KANK3, OSBPL5, PRSS27, SEMA4A, TADA1, RORC, RNPEPL1, TP53TG5, CACNA1F, RGS4, PTK7, CMTM3, PGC, NAT9, MLLT6, TLR5, FCAMR, EPS8, PIGU, NPL, N4BP1, ATXN2L, TET3, CRISPLD2, PARP1, AQP1, MRPL38, ABHD12, S100A10, LTBP1, TIAM2, ARMH1, RBM38, TMEM265, UPP1, PBXIP1, PEAR1, HCAR1, CLDN18, TOMM40L, ANO7, GABPB2, MCF2L, HOXB13, FANCA, USP54, SEL1L3, LEMD1, CPNE5, FA2H, GRN, SH3RF2, RCOR3, GTF2I, PSCA, BTBD16, CHST4, ZNF511-PRAP1, KMT2E, AIDA, PRSS22, UTP25, JTB, CLU, EDEM3, NUDT17, KCNAB1, ADD3, MCF2L2, RELL1, DCAF8, PRMT7, SERINC5, ANKRD22, TPRG1, LMTK3, ARRDC1, USP21, SLC7A5, LOC102724877, BEST3, FSCN2, GALNT6, DARS2, BOP1, FBRS, H3C7, RTN2, STK25, MEGF8, TTYH3, DLX5, SEPTIN8, ABCC3, EPHX1, CYGB, CADPS2, RARRES1, QSOX1, ANK3, GLB1L, MYH9, ZNF347, ANXA9, SEPTIN9, DNAH14, ALDOA, CYP2S1, IVNS1ABP, MAMSTR, C3, MGST3, RGS9BP, RNF207, UBQLN4, RAPGEFL1, RAD51B, LMBR1, SLC5A2, PTAFR, ASH1L, TSEN54, NSFL1C, SLC30A1, PLXNA4, ORC2, PKD1L2, LYSMD4, LAT, RALGPS2, DNAJC7, PDE7A, PACSIN2, TRERF1, MYBPC2, INTS3, KDELR1, TOR1AIP1, DNAH2, SNRPA, H3C6, DAPP1, LAD1, NTHL1, SEC14L5, POLD1, IGFBP4, DAB2IP, ITGB5, ZNF750, CYBC1, LSMEM1, FBLIM1, COX20, IQGAP3, ACBD4, CENPM, STX4, RPS16, TMC8, PCDH1, SMTN, TDRD3, TJP3, NID1, EMP3, ATP1A1, MAF, ITGA2, SLC16A4, GSC, DEDD2, GATA3, ETV3, KISS1, PAM16, KIAA1614, SLAMF8, APH1A, LCTL, MSTO1, DLX4, CGB2, HELZ, RYR2, GJD3, GRAMD4, SNORC, VASP, SCNN1A, CPVL, ZFP36, MROH1, TFEB, C19orf47, KCNN4, CNOT3, COL9A2, ZNF263, EDN1, RNF43, FAM89A, FURIN, NEK2, UNC93B1, GGN, NHEJ1, FAAP100, A1BG, FCGR1A, ZNF226, FBXL19, ZRANB1, KLHL12, PDLIM7, PDE6A, NAV1, CLTB, SCYL3, HCN3, GABRP, IL1R2, DBNL, SHH, ALDH18A1, RABEP2, SHARPIN, KRT8, TCF25, CR1, ZNF296, TMCO1, TBCB, ANKS6, ARHGEF2, PTK2, ANXA2, SH2B3, PPOX, TAGLN2, ATP8B2, TTLL6, TFAP2A, OAS1, TBC1D10B, BMPER, ELOVL5, CHRNB4, FUS, TRAF7, NEK9, ANKMY1, APOC1, C1orf226, SDCBP2, ATP7B, ZNF19, C8orf58, SLC9A5, SRRM2, KRT16, INTS1, SPNS1, ASPSCR1, C4BPB, FGF8, PAX8, QTGAL, ZNF687, TRIM47, POU2F1, CUL3, IRF2BP2, NOP53, HAX1, CIMAP1C, S1PR4, PRSS16, C1QTNF1, B3GNT8, RUVBL2, NPRL3, RNF166, ZSWIM9, STEAP1B, ACTG1, CIAO3, CRTC3, CHLSN, PRKAB2, LAMC2, TRAPPC2B, SUSD6, ESR2, OBSCN, EPS8L1, NRP2, RAB5C, CENPX, UFC1, CLN6, LDLRAD4, PXDC1, HMX3, PRAME, NOLC1, EPX, FRMD4B, C1orf198, TFAP2C, LRP3, SPINT2, NDE1, CELSR1, GJC3, TMEM168, ECI1, MEF2A, OTOS, MATR3, CALHM2, ANKRD10, ANKRD11, ANP32E, ARL4A, HNRNPL, LDLRAD1, CLEC16A, GCNT3, TOR4A, ABCC1, COPS9, TPD52, LAMTOR2, CPEB4, GIPR, PAQR4, AQP10, SYCE3, C9, MGRN1, PLEKHG6, CEP131, THAP8, LRRC31, PITX1, YOD1, TMEM184A, RAB13, NAPA, TP53BP2, NUAK2, SYT11, SCNN1G, HDGF, ABHD17C, IBA57, PHYHIP, C16orf95, ZNF469, DOCK1, IKBKE, UPK1B, VSIR, SMYD3, TMEM150B, PTPRE, LENG9, GPA33, NAPRT, PNPLA3, MEGF11, RPS27, LGALS3BP, TMC7, NUBP2, SNX29, ZNF33B, ST3GAL1, CLDN9, PRSS41, VWA8, ZNF565, HNRNPU, PKN2, ACOT1, IST1, CIT, SVOPL, ESRP2, IL4I1, MPP2, IL6R, RFX4, DUSP12, WNT5B, H2AC14, FLVCR1, TSPAN15, ANKRD34A, ANKMY2, ATP2C2, HOXB5, SLC45A3, FAN1, HSPA6, SLC5A1, MAFG, ARAP3, ZNF888, SELL, IFT172, PIP5K1A, ANXA11, PARP12, PSMB4, TRIM46, LITAF, SERPINE1, BAK1, ATXN7L3, GAK, CBY1, CHTOP, PPM1N, SLC41A1, ADAMTSL5, TRIM8, DNAJC5B, ABCC11, CEP350, SLC39A4, CIC, CFAP65, KCNN3, SIPA1L3, CTSB, FAM107B, BRSK1, TRIM2, KLHL20, FUOM, FAR2, CAB39, RAVER1, PARN, GLUL, GLI4, SUPT6H, PPFIA3, SIX5, CEP89, CARM1, KIF22, MAPK3, DEPTOR, CD160, CEP170B, ELP3, MYO15B, DPT, TAS2R38, DNAH10, USP11, GLOD5, KLHDC9, ETV4, GRAMD1A, TAOK2, CUEDC1, CIDEC, CNOT8, HPS4, KRT15, ADCY7, TYK2, SLC4A11, MIA, KEAP1, PIK3C2B, FOXA3, MAP10, DRC8, TSACC, FARP2, COP1, LPCAT2, ASB2, LMOD1, GPAA1, TAF5L, LGALS4, KAT8, CREB3L4, SIRAL2, VASH2, SGPL1, COL22A1, HEG1, TDRD10, SACK1A, KIAA0040, RGR, CHRM3, MSL1, CXCL1, SYTL2, UBTF, LHX4, SLC9A4, ADCY9, TSPAN18, DAGLB, IARS2, NANS, DOCK5, CWF19L1, PLLP, LRRFIP1, TARS2, B3GNT3, PPP1R15B, AKT2, SLC25A28, C1orf56, BECN2, PLA2G15, SERPINA1, MUC1, RNASEL, GGA2, SKAP2, GPR25, KRT23, FTL, SOX13, BEND7, ZNF282, PDE4A, YWHAZ, MAPK15, ITGA3, CYP3A5, TGFB2, FOXK1, MYO7B, AXDND1, CALHM3, ARHGEF3, TMCC3, HMX2, STRA6, GALNT2, ANK1, FUZ, DLG5, MSI2, CRYBG2, ANKRD23, CCDC9, IGF2BP2, TMC5, ZNF749, BTG2, CUX1, KCNIP2, ERLN, IL4R, LCK, SPMIP3, WDR45B, PAF1, CIMAP1B, LY6E, MC1R, TANGO2, FAT1, ELOVL3, RNF39, RYR1, CATSPERE, EVL, DUSP23, PSD4, PCDH9, RBP4, SRPK2, RARA, ZNF607, HSPBP1, S100A2, SORBS1, CD320, CR2, ZBTB38, APOBEC1, SETDB1, CHST11, TMEM183A, CARHSP1, FDPS, DNAAF1, CX3CL1, SEMA6C, PMVK, SAE1, TONSL, TMEM63A, IER5, HDAC9, MAP4K1, CD46, HDLBP, ERBB2, RPS19BP1, LRRC14, POLR3C, GALNS, FSAF1, SAMD8, NOS3, ILF2, CSNK1E, SNRPD1, NUCKS1, RPL13A, ASB1, TGFBI, GARIN5A, TCF7L2, TSLIG3C, TTLL12, MPC2, GLRX3, ECM1, CRTAC1, DUSP28, PYCARD, IGSF9B, DNAAF3, SDHC, MYADM, ERN2, NOL3, UAP1, CCDC85C, ATP6V0D1, KBTBD2, PALB2, S100A4, WFDC1, TRIP6, CGB1, GPR153, KCNJ9, BTNL8, TMEM91, CKS1B, TNRC6A, IGF2BP1, COG1, RTKN, DHX9, CLK2, TRIM29, FEZ2, ZNF155, VDR, RAP1GAP2, EXOSC6, ACSL5, NBR1, SPATA2L, EIF2D, MICAL3, WIPF2, SH3TC1, TCF20, FAM20B, CRYM, KATNIP, DHODH, SCARF2, MTARC1, MAGIX, H3-3A, LGALS7B, SDR16C5, OLAH, H2BC26, ABHD3, AGAP3, ZFP14, HRCT1, CASTOR1, HNRNPM, CYB5R1, PASK, ZNF543, DHX34, PFKFB2, AKR1E2, S100A11, LRRC71, KANSL1, SEMA4G, ZNF7, PNKD, CYP2D6, GUCD1, RAC2, BUB3, ALOX5AP, PPP1R15A, ITGA10, RAB25, ARHGAP39, ULBP3, BCL9, ZNF341, FSCN1, ATF3, HRH1, TNFAIP8L2-SCNM1, FBXO31, FCRL6, SYCE1L, PABPC1L, ALYREF, DTX4, ST6GALNAC2, GOLPH3L, RASAL2, TSTD1, LAX1, TMEM213, RAD18, SHF, SLC49A3, ADAMTSL4, EBF3, LMF1, IL1RN, PPL, DNASE1, PDE8A, WASHC3, B3GALT4, SBK3, DNM3, RGS12, CDC42SE1, SOAT1, PRKD2, INAVA, RAC1, SGSM2, CLPSL1, RGS14, PRSS36, SLC27A3, SULF2, ROGDI, WNT7B, BICDL1, FBXO32, ZIK1, LIMK1, ZG16B, MTARC2, C2CD4D, C1D, CR1L, MSLN, CNEP1R1, CPA5, HYAL4, ARHGAP21, KMT5C, PRKCE, ARL4C, DENND10, SLC2A9, NBPF12, CAMSAP2, ASPHD1, TMEM44, MVP, RGS7, HOXA5, TFR2, PLPP2, CCNJL, CLDN7, DNMT1, ZC3H4, ITPK1, PSORS1C1, HSD17B2, COMT, SNF8, CACNA1S, BCAR1, KDELR3, DAP3, APRT, B4GALT7, SMIM32, PSMC3IP, TMC4, MAB21L3, ANTKMT, MRTFB, SUB1, TBC1D16, GPR132, NFKBID, SDHAF1, USH1G, PKP1, MCMBP, RNPEP, MMRN2, ADAP1, ZNF865, PFKP, LSR, PLAUR, CLPTM1L, S100A6, IL11, ZDHHC1, TMEM132B, CFAP92, FUT2, PRKAR1B, EFNA1, FGGY, SQSTM1, APPL2, PLA2G4A, TRAF3IP3, VPS37B, ING5, GJB5, SH2D3A, DHDH, EGLN2, AQP5, EGFR, PPP2R1A, ATP2A2, MUCL3, CXCL5, ECH1, NECTIN4, TMEM139, FCMR, AP1M2, AFMID, DIAPH1, RIN2, PLEKHA7, ZNF575, UQCRC2, RAN, SLC25A39, DHFR, RBM34, GRIN2A, ESRRG, CEMIP, SLPI, RIT1, PTK6, LFNG, RABIF, IL4, SFT2D2, BACE2, LAMA3, PPARA, NPAS1, CEP20, DDX11, AARSD1, TUFT1, RNF187, HAPLN2, CNIH4, DPY19L1, C1orf105, SCCPDH, ETFB, LAMA5, SCAMP5, AGR2, EXOC8, TK2, RPS11, BICRA, SHANK3, MPHOSPH6, TBX15, MFGE8, ITLN1, REN, PMF1-BGLAP, MIA3, STK32C, ARHGAP23, GSE1, ADAM15, FBXL6, TIPRL, GEM, ANGPTL4, NME1, COPA, HEATR1, LBR, SNRPE, NAGS, PPP5C, CACNA1C, DNAAF5, VPS37D, CDYL2, OXR1, FBXW8, IRF6, RNASET2, RFTN2, AMDHD2, VOPP1, DECR2, EFNA3, HHAT, CFDP1, TMEM219, GPR35, CRKL, TACC3, GET4, CEBPG, CDC42EP1, CHD9, ALDH16A1, UCK2, CLVS1, DESI2, TARBP1, KAT7, PER2, ZNF668, ARHGEF1, SOX30, IL17REL, SGMS1, ETNK2, LLGL2, YDJC, FAM177B, METTL25B, WDR27, WARS1, HM13, TRIM17, MELTF, CSDE1, CST6, COPG2, DAAM1, SUPT5H, CTF1, DNMBP, EVPL, RRAS, PDPK1, ASPRV1, PDE9A, CMTM4, ZNF880, SLC60A1, SMARCC2, JUP, BMP4, CAPN2, H2AC21, MAP3K21, ARV1, STK31, DRC9, TRIOBP, ATF7IP2, VRK3, ZNF780A, NKX3-2, LHFPL5, GPR137B, SLC39A11, CDYL, ADIPOR1, LYST, EML2, SH3PXD2A, LGMN, GAN, HKDC1, LTBP3, SERPINA3, MORF4L1, ARL6IP1, LHB, MTRFR, H2BC10, OSBPL10, SLC25A10, SLC34A1, KAZALD1, MEF2D, MMP17, SELENBP1, SIPA1L2, RBFOX2, CGB7, TMED1, SMARCB1, CIART, TNK2, TRIM25, SLC50A1, CEACAM1, IGFLR1, ZBTB45, KLHDC8A, LYPD3, AMN, AP1G1, ACTN4, SPTBN4, VSIG10L, PLK1, N4BP3, PBX1, ITPKB, PPFIA4, WWOX, IRF2BP1, MTMR11, TUBGCP3, SYNRG, CDK18, SNAPIN, H2AC7, EDN3, TRIP13, GPRC5C, PLXDC1, AKAP1, CCDC185, PLEK2, CATSPERG, PPARGC1A, SYNE3, ZNF787, SS18L1, VAC14, SRP9, MARCHF2, C15orf62, INPP5D, EGLN1, ZNF692, ZNF227, PIGR, PPP1R13L, TSPAN33, PRR19, TPM3, ARNT, ATXN2, SH3KBP1, ZNF765, OTOA, DMKN, SEC14L1, DYRK1B, ZNF333, ATG16L1, POGK, BAX, RFWD3, ZBTB7B, ENKUR, ASCC2, MGAT3, TMCC2, INPP5A, MTHFD1, ENAH, ABCC2, ZNF383, MAZ, TNRC6C, BMAL2, SYT17, RUSC1, SCAMP3, PLAT, BEGAIN, MUC12, ZNF500, KRT78, POMGNT1, CARD11, SLC44A2, TRIM28
Column: CTM2-14-e1595-s005.xlsx-subcluster_promoter_genes-Cluster_7

Genes (503): C20orf204, SELENOW, TRAF7, RHOJ, IL4R, RPS16, JAK3, STK35, JAM3, TYMP, ST6GALNAC6, SMIM12, PECAM1, LAMA2, PACS1, SEPTIN9, JAK1, BAALC, MYEOV, ZNF135, NIBAN3, ZMIZ1, KIF25, ARFRP1, SLC67A1, DPYSL3, MAF, PITPNC1, CDC42EP3, TM6SF1, SHANK3, LYL1, BCL6B, RUSC1, IHO1, NSMCE1, PGS1, FBXW10B, NDST1, CDH13, MTA2, SPATA12, TUBB6, ZBTB7C, DAPK3, CD276, PLEC, ABO, STAT1, ADGRG1, HS3ST3A1, CD34, PRKCZ, PPP1R18, RALB, DENND3, FADD, F2R, SH2D3C, PLXNA2, NUCLEOLIN, RELL1, LARS2, ZNF155, TNIP2, CAMK2B, EML3, RIN3, FURIN, RPS6KA2, SOX17, PPCDC, SSH2, PRCD, SASH1, ACTN1, EVL, ECSCR, STIM1, CD22, ERGIC1, VASH1, BNC2, SUSD4, SAP30BP, FOXF1, CEP76, GPX4, MFSD6, SPMIP3, SPARC, WTIP, KANK3, CHN1, ABR, SLC16A3, MYOM3, SMG6, HTT, CTHRC1, ANKRD33, SH3TC1, PKIG, SLC22A23, PLLP, TBCD, LBH, HIVEP3, SLFN11, COQ8B, FES, SEC14L1, RTEL1, SEMA6B, NINJ2, EPS8L1, ISYNA1, DYNLT5, ZBTB38, SPACA6, CALHM5, ELMO1, CCDC149, FNDC11, PDLIM7, AP2M1, SBNO2, MEDAG, FAM124B, ANKRD11, ZNF341, ITGA5, XAF1, ANXA2, MORF4L1, EFCC1, SPAAR, PALMD, MYO15B, ST6GAL1, RNF166, EPHB1, AQP1, FAT4, OSBPL5, PLEKHN1, TMEM273, SRPX2, ZBTB20, MCF2L2, BTD, ARHGAP25, CRCT1, HOGA1, CYGB, LIMS2, H3C7, BRF1, TUBB3, SLC43A3, ARRB1, FAM110D, HSPB8, ABCB9, NNMT, KANK1, RUSC2, NLRC5, ZNF99, HOXD10, MNT, GABRR2, PDZD7, NKX2-3, MGAT1, MEF2C, TOR4A, TGFBR2, RSPH14, PHTF1, VILL, SUSD1, MTSS1, LYST, TACC3, CCM2L, GPR3, ZNF846, ZNF521, EMP2, CALD1, CLCF1, ASGR1, DIPK2B, RHOC, MAFK, PRKCE, NUP210L, LMNA, FLNC, U2AF2, ZFP36, NAV1, QTGAL, PPP2R1B, NFIC, CNTN4, TIMP3, H2AC8, PABPC4L, DNMT3A, TRAF3IP3, IFI16, FOXP1, GALNT9, AHNAK2, SORBS1, POLR2A, CFAP161, CTTNBP2NL, KHNYN, PDE9A, GGN, RNASE1, NCF4, GNA12, HOXA5, NCOR2, PXN, CDKN1A, EIF4B, ABCB8, ARHGEF40, TAMALIN, HES4, TBX3, ZC3H3, SLC15A3, SLC60A1, FGF1, ETV4, SLC12A8, TRIM47, ELAVL3, RPH3AL, ARAP3, FAM53A, C8orf58, PCDHGC4, SLC49A3, HLA-DQB1, IFITM3, PPFIA3, CRIP2, MALL, BEST3, MOV10, RBFOX2, SWAP70, GYPC, PIEZO1, BCL2, S100A16, TRIM66, CAVIN1, AKT2, TAPBP, TACC2, BCR, PISD, GPBAR1, ADAMTS10, DNMBP, HSF1, HOOK2, LRRC8A, MAP3K11, ANGPTL2, DISC1, MYCT1, THBD, OAS2, RP1L1, RFX2, GNAI2, UIMC1, ID3, LDLR, PARVB, SERPINH1, MT2A, FAM167B, NGEF, SERPINE1, SHROOM4, ITPR1, PLAT, PTPA, ZIK1, KDM6B, HIP1, GRK2, WBP2, GRAMD4, TRIM8, GIMAP5, ELK3, SYNPO, PLEKHM1, SSH1, PHYHIP, CHST3, FAM78A, OR9Q1, MRTFB, IL4I1, DGKD, LTB4R, TPM4, MOV10L1, WDR1, RHBDF2, SHC1, PRX, SUN1, RASIP1, FAM107A, NEDD4L, CRACDL, CYBRD1, PREX1, H6PD, ARHGDIB, H2BC10, PMP22, TCF4, MYH9, STAT3, FGR, CMTM3, NOCT, KCNN4, LCK, GJA1, IFI27, CHRDL2, RBMS2, TANC1, LUZP1, SBK3, RAPGEF4, SAMD4A, CLEC1A, GSN, C11orf96, MYADM, HLX, S100A2, FLT1, F2RL3, UBE3B, RCN3, ST6GALNAC4, PKN1, SLC38A10, MIDEAS, HYAL1, ROBO3, TMEM44, CFLAR, HEXA, NIBAN2, DGKZ, ARF3, DBN1, ARID1B, RAMP2, S1PR1, MARCHF2, BIN1, CAPN12, PRKCH, COX7A1, STING1, NRN1, EGLN2, MYOC, SLC48A1, PLEKHG1, LOXL2, CPNE8, GLDC, ADGRL2, NISCH, SSBP4, CACNA1C, NLRP1, IGSF9B, SCNN1A, ASAP3, ESPNL, CCDC69, SDE2, DPP9, PER1, CDH5, GSG1, FEV, VGLL4, COL4A1, HDAC5, CCND3, IRAK3, NDRG1, FLNA, SIRAL2, ITPRIP, PPM1F, LRRC32, KCNMB3, ICAM1, NHERF2, EMP1, KLF2, ADAMTSL4, PLXND1, ATP6V0A1, PLEKHF1, KSR1, NMT1, CCDC194, GALNT6, CASTOR1, ZBTB46, MGP, MACF1, CTSB, SMYD4, ARHGEF2, SLC2A5, ZNF263, RIPOR1, LDLRAD4, CNRIP1, ADGRL4, ZNF808, SLC25A25, TACR1, CAMK2G, TCAF1, DUSP5, ELL, VPS53, REEP1, CFAP53, NDE1, SHE, CALCRL, CARD19, HMOX1, PSORS1C1, TACC1, APOL3, APC, ATOX1, EHD1, ABCA2, ADAMTS9, ZSWIM4, FAAP20, AKNA, PPM1H, LY96, SH3BP2, CYP4B1, EBF3, DLL1, BAK1, FBXL19, PXDC1, KLHL2, RALGPS1, S100A3, NUCB1, SLC9A5, NOS3, DCHS1, GNGT2, GFM1, DOCK1, TLNRD1, ELOVL5, AFAP1L1, TNFRSF1A, PPARG, APOLD1, PLB1, RNF122, DOCK6, C11orf91, PRKAB1, TKT, AKNAD1
Column: CTM2-14-e1595-s005.xlsx-subcluster_promoter_genes-Cluster_8

Genes (115): RNF166, RUFY1, SLC1A3, TRIO, CCR1, HK1, IL1B, TGFBI, CALHM2, SCPEP1, SKI, LRRC41, STK10, ACP5, NEIL2, CD37, SMG6, ARHGAP45, DDX27, SLC2A9, CCL25, LRRC74A, OLR1, MYL4, CD300E, THEMIS2, HNRNPA1, ANKRD55, WDR1, CHIT1, ALOX5, NLRP3, GNA15, PNPLA6, CYP27B1, SEPTIN3, C1QC, TRIP4, PPP1R37, LST1, PTPN6, NT5DC4, CIRBP, SHISA5, PLXNC1, STIMATE, IL4R, AVPI1, TG, SPI1, FBP1, QPRT, NECTIN2, PABPC1, SLIT3, MYO7A, PLCB2, LTBP4, TYROBP, DOCK10, PSAP, TBX4, CARS2, EPS8L1, IL10RA, CACNA2D4, RNASET2, HSD17B14, ZC3H18, MAN2A2, RIN3, MCRIP1, NUB1, HNRNPM, RAPGEF1, ADCY7, NLRC4, NUCB1, PI16, GDPGP1, ASPRV1, APBB2, AKR1B1, BLM, ERICH1, CD300LF, NAGK, CIMAP1B, VASH1, MROH6, ADGRE5, SPIRE2, RACGAP1, DPEP2, AKAP13, DEDD2, ADCY3, ZNF385A, SERPINA9, TTC9C, CHRNG, SORL1, ABCC1, PLPP3, PCOLCE2, SKIL, SLA, KPNA7, ARHGDIA, KMT2D, IL16, PCSK9, SIGLEC1, CLIP4, ABR
Column: CTM2-14-e1595-s003.xlsx-subcluster_promoter_genes-cluster_1

Genes (734): ARPC3, NISCH, CCL17, RAP1B, EPHX3, OCIAD1, NARS1, NAP1L4, PNMA1, ECT2, SLC46A3, DERL2, IFT122, MOCS3, PPP6R3, ZNF724, ADPRM, MIMS2, MAD1L1, DYNLT3, PPM1L, EFHB, EPOP, AMN1, LSM3, TMT1A, MAN2A2, DERL3, PDK3, S100PBP, TUBA1B, MED21, BIRC6, NTHL1, RAP2A, AP1G1, PLEKHG2, DNAJA1, LOC114841035, SLFN11, MTFMT, GALK1, AP3M2, IL4I1, ERN1, TNRC18, GABARAP, GALK2, PARP2, MON1A, NMBR, CCDC159, FAM50A, PELI3, CYSTM1, MICAL1, ZFP69, DHX9, SOD2, PER1, AFF4, IZUMO4, ATG7, KLF11, VPS26B, AKTIP, PFDN4, GCDH, AKNA, ZNF26, RAB5IF, IKZF1, NAGK, TBCD, LGMN, EEF2KMT, EIF4ENIF1, TM6SF1, SENP3, CSF2RB, CORO1C, AFF3, GNAI2, AKIP1, MERTK, PRMT2, GRIPAP1, IL27, ADCY7, PCK2, ANKS3, CKS1B, VPS4B, CADM1, ZNF844, MTIF3, VTI1B, ZNF558, TRABD, FSTL1, FAM20A, DCAF8, RUSC1, XRRA1, MAF, ZNF160, TBCC, QRICH1, PIM3, HNRNPA0, ARFIP2, VPS37C, CIAO2B, DNAJB1, LYPD3, ADAT2, TTC21A, ZCCHC2, PABPN1, COMMD4, SPATA2, CNN1, CCDC174, EMP3, TMED7-TICAM2, RNF38, GPX4, ENPP2, ZNF274, QTGAL, POLD1, POLI, EARS2, FBXO28, CDYL, FASN, RASGEF1B, CHCHD5, ELOVL5, TACC1, C2CD2L, MIDN, XXYLT1, TOB1, ESS2, DDX42, OGDH, RAB31, SH2D6, LSM4, CASP9, RACGAP1, ARSD, SSR3, HTRA2, DUS3L, KLHL27, ADCK5, PAICS, SFN, DBR1, SEH1L, ZNF200, MTDH, PKNOX1, ADGRE2, TMX1, ISY1-RAB43, RIPK1, RPL3, LAPTM5, ZNF846, MTMR6, CRY1, MRPL50, PDIK1L, HYOU1, SPG21, CLPTM1, MAP2K2, WDR6, ZBTB48, MSANTD3, TPST2, PRX, UPF2, PARP6, ARID1A, CUL7, SLF2, RARA, RNF216, TAF1, TRIM38, PLEKHA7, SMCHD1, HEMK1, HMGCR, BEND3, FOXJ2, NDST2, SLC27A5, TP53TG5, PHF7, SETD3, TRIM26, CENPX, ITGA9, CD99L2, PRKX, SREBF2, INTS8, LRCH1, DTD1, PRPSAP1, EIF1, FXR2, CAMKK1, TSLIG1, SAG, NIPSNAP3A, ZDHHC7, BLOC1S3, ERBIN, SARS2, DARS2, SAFB, PRR12, C3orf38, ULBP1, SLC16A3, NFKBIE, TMED3, SIRT1, TCF4, PPP2R1A, ZNF77, SIMC1, SOCS1, SEMA4A, VPS35L, EPS15L1, DHX35, PASK, ELMO1, NUTF2, AKAP13, PIDD1, CRLF3, C1QBP, GADD45GIP1, AKAP8L, C19orf73, MYBL2, KHK, VPS8, TAF6L, WDR74, DDOST, PALS1, ATP2B4, STAP2, SETD7, PIPOX, IFRD1, METTL21A, AKAP10, ATOSB, SKA2, PLIN3, TECPR2, NFYB, SRSF10, ZNF280D, ACAP2, CELF1, ERVK3-1, GNE, TENT4B, RHEB, HBS1L, H2AC21, ELK1, ECHDC3, AHCYL2, PSMD8, LIMS1, YIPF2, CD72, SPRY2, GIPC1, DNAJB11, SEC23B, SLC2A4, ADIPOR1, EIF3A, DHTKD1, CHD8, COPE, PIGH, HINT1, PLTP, MROH1, FRAT1, CORO7-PAM16, CNBD2, VAMP5, EHBP1L1, FRMD4B, FYB1, ARL8B, MIF, LSP1, CARD8, PCGF3, ZSWIM9, BIVM, SUMO2, CCT7, AP1M1, SLC3A2, ATP5F1D, CD47, ST3GAL1, RBX1, ZNF320, NR4A1, ZNF527, THBS1, NHP2, ADCK2, GNA13, PLPBP, FERMT3, LDLRAD4, KLHL6, MTCH1, NKIRAS1, HECTD1, HCLS1, HLA-DMA, GPSM3, TNIP2, AKR1B1, BCL3, CD164, FEN1, EIF5A, CTNNBIP1, LANCL2, TLE3, NRXN2, TBC1D17, CHRAC1, GOLGA3, CEP85, TIMM17A, SPHK2, SLC25A42, ELAVL1, HLA-B, CCNG2, TMEM167B, FBXO15, IL15RA, KSR1, MRPL34, TFB1M, STAG3, ZNF850, ZC3H18, SLC43A2, NDUFAF3, HSD11B1L, DXO, DOLPP1, AKT1S1, RPS27L, ACAD9, TIPARP, NHEJ1, MGAT1, PVR, ACAP1, MADD, YTHDC2, HLA-DPA1, SERGEF, FBRS, PDE6D, UBE2L6, UBE2C, DAPK3, PTPRE, ATP6V1A, RPRD2, APOC1, LEFTY1, PABPC4, RPLP1, NAIF1, CHD9, HECTD4, MUS81, TRAPPC4, TXN2, DDX47, HDDC3, BAIAP2, TBC1D23, A2M, NAA35, RHEBL1, DIP2A, RAVER1, SARS1, AP4S1, SEMA7A, SPATA20, ITGAX, FAM227B, TMED4, SLURP1, ACTB, USP4, HACD3, DRC10, HEG1, SH3BP1, CBX5, GADD45B, ACER1, PNPLA8, MAP2K7, SLTM, NMT1, SNU13, ALPK3, PDS5A, MAP1A, DAD1, HDX, MAPRE1, ARG2, PPAN, TMBIM6, SPRYD3, OSBPL9, BTBD7, INPP5F, SAE1, NFIC, EEF1G, CRISPLD2, SPMIP4, SPEN, RASL11B, CBX3, RMDN2, BSDC1, UBAP1, GNG7, NICOL1, CHP1, MYO10, ESPNL, ZNF287, IL6ST, STAMBP, TLK2, C16orf86, COA1, DDX10, PEMT, MAP2K3, EMD, CASK, DYRK1B, ACTN4, RSPH4A, SLC36A1, ERI2, CLASRP, PDHB, CDKN3, HLA-DRB5, GNA12, PDS5B, ZSCAN10, MYCL, ANKRD13B, XRCC6, NDUFS7, SPC25, TSFM, SUGP2, CEP131, PSMA3, IPPK, NELFA, PSMA4, GOLGA1, SKIDA1, C8orf33, ALKBH5, SIAH1, CDK4, FAM76A, GVQW3, UROD, USP22, DLAT, CLTB, DGKD, PHF20, NUDT2, CLEC16A, VOPP1, PLEKHH3, MGAT5B, CREM, GARNL3, PIK3R3, NEURL2, IRF1, BCL9, TNFSF8, FKBP15, ZNF569, ANKDD1A, DHODH, DDX39A, CTNNB1, U2AF2, PCBP3, ING1, ALDH16A1, DNAJC25, ETF1, ATP5MC1, SNN, HCN3, APPL1, FAM193B, ACACA, SH3GL1, XRN1, ELMO2, HPS6, KEAP1, WARS1, DDX19B, PACS1, FZR1, THAP11, HRAS, SPACA6, LRWD1, GMFG, SCARB1, CSGALNACT2, ZNF140, CEP85L, GABPB2, NRBP1, DNAAF2, XRCC5, TAMALIN, FUNDC1, NEU3, SMARCC1, LYPLA2, RASSF2, ZNF324, SYK, PXDC1, ATF4, DUSP23, APBB2, MT2A, PDXDC1, CAMKMT, SLC35F5, UPF3A, KDM4B, AMZ2, HDGFL2, TMEM248, PIGP, TMBIM4, SMUG1, BMAL1, LDLRAD3, ZNF438, B9D1, TRIM47, NINJ2, DHFR2, TIMMDC1, NEMP1, IGFLR1, CHAF1A, ZNF500, SLC16A10, N4BP2, POLR3H, RIPOR1, SFR1, CHMP2B, CELF6, NSFL1C, ZNF398, FKBP5, SLC48A1, TET3, AHCY, SGF29, FAM53A, FAM110A, NAPA, CEBPD, RNASET2, PLXNA1, TXNRD1, CTPS1, THAP3, ZNF473, PLCG2, RDH12, PFAS, PTBP3, KDM4C, SARAF, PLK5, PDE8A, ZBED4, ECPAS, PTTG1IP, ZNF525, C19orf47, DNAJC5, C1QL1, SURF6, EFHC1, MKX, MIEF2, ARSA, BPNT2, RPL38, ULK3, EBPL, SLC37A4, INTS9, TPM4, EFR3B, DAXX, SNX5, RIN3, ENKUR, MLLT10, ISOC1, PCNT, LSM12, FOXO1, EID2B, STAT3, SKI, FAAP20, TXNRD2, LRRC47, LHB, MX2, STKLD1, FLYWCH2, MAZ, ZCWPW2, TMEM127, PNN, NFKBIA, TRIM13, SCGB2B2, TSLIG3C, EOGT, TARBP2, MECP2, RAD50, NEK8, SLC16A5, SLK, A1BG, ARCN1, AKAP8, EPB41L1, CLPTM1L, GPBP1, RER1, TMCO6, TNK2, HMGA1, PPM1D, CTCF, TYMP, ATP9B, DCP1B, VPS26C, TGIF1, GRK6, MYBPC2, NR2F6, FIS1, ANKHD1-EIF4EBP3, POU2F1, HCFC1R1, CIAO3, SLFN13, ACSF3, METTL23, HCK, STRIP2, ALG10B, ABCC3, PARP3, HNRNPUL1, CBLB, APRT, DECR2, SLC9A5, PUM1, SYNGR1, SMURF2, MNT, ZNF260, RPS11, BICRA
Column: CTM2-14-e1595-s003.xlsx-subcluster_promoter_genes-cluster_2

Genes (388): PYCR2, ZNF219, TMOD1, LIMD1, CTDSP2, RAD9A, RBM38, LDLRAD4, RNASE1, RHNO1, KCNJ15, INHBB, HEXIM1, BROX, RHBDF2, SLC47A1, MKNK2, NAALADL2, CIITA, SSH3, CYTH4, CSNK1D, NUDT16L1, USP42, ABR, DBP, CARD19, UBE2R2, TRIM72, SGPL1, PDLIM2, ARHGAP27, UBE2D3, ABCD1, ZNF592, DUSP15, TIMM22, INPP5D, PPP1R3G, KIF3B, SLC46A2, SNUPN, LRRC14, RASGRP3, TRIB2, CSK, MRI1, INPPL1, HNRNPF, AMD1, ACTR1A, FOXK2, H2AC7, ICAM3, TMC4, PIDD1, H1-10, GNAS, SUGP2, CCL3L3, CREB5, VPS13D, RXRA, DENND4B, TBC1D13, DGCR8, GYPC, CDKN1A, SLC11A1, SIGLEC15, PEG3, ADAP1, THADA, UBALD2, MNT, NXPH4, CPT1A, STARD13, RGS12, PTK2B, COL8A2, EPS8L3, FLCN, WDR38, CPNE5, H2AC13, SYTL3, RENBP, TNRC18, CAMP, RPL24, TLNRD1, POMP, GATAD2A, CEP170, APOE, SLC9A5, CD9, BICRAL, CXCL16, RIOK2, ARRDC2, NRL, SPRED1, COQ8B, CCL24, MAEA, HOOK2, FAM53B, APBB1IP, PITPNC1, PFKL, DHRS3, CAMKK2, PGS1, ALK, PARP15, PRR14, SSR3, GRB2, LIPA, DGKZ, C8orf33, RAPGEF1, DDX6, ATOX1, MYO9B, OAZ1, TNFRSF12A, NAB2, MAFK, XYLT1, FRAT1, GAPDH, SLC37A4, ZBTB4, P2RX1, ENTR1, LARP4B, CD72, IDE, NCF4, SLC16A3, PHPT1, KLF6, THBD, GRID1, ETV2, PSTPIP2, TOR4A, FRMD4B, EMILIN2, ERVK3-1, ARHGAP21, WIPI1, ENTPD1, FAM20C, ADM, BCL11A, ENO3, LENG9, SINHCAF, TNS1, NFIL3, HSP90AA1, FES, SFMBT2, RFTN1, ZNF473, WDFY3, TNFSF13, MYL4, ZC3H3, SYDE2, ALOX5AP, HPN, RIN3, LOC112694756, OLIG1, AAK1, PPM1B, MAP4K4, RNASEH2B, CTSL, HSPA9, LZTS2, SMG6, FCER1G, HECW2, PARP14, TARBP1, CEP131, SEC14L1, PECAM1, CAMK1, TLR2, PRKCH, OSR1, ETNK2, RAB42, EHMT2, AANAT, CTSB, KAT8, LACC1, SIRT5, FOXO3B, ZNF763, KCNAB2, RYR1, GPR146, TCF7L2, RTN4, RPS6KA4, MAP2K3, CD28, PDGFB, DBN1, POLA2, SSH1, GSN, GABARAPL1, LYN, TFAP4, PLB1, AGPAT5, ZBED8L, DNM2, PADI1, ACBD5, ARAP1, BTBD19, TCN2, OSCAR, CNRIP1, SDS, PTMA, AGPAT3, GJD3, BLOC1S3, MEX3D, RNF213, CDC14A, TMEM181, ADCY7, ABI3, GNG2, SP140L, IL1R2, BHLHE40, PITPNM1, RHOT2, CTDSP1, TPPP3, RIN2, CSGALNACT1, HIP1, KIFC2, MACF1, HCST, HSD11B2, CD151, SLC43A2, TTL, USF2, FKBP5, CCDC106, PPCDC, CDKL3, TRIO, THEMIS2, TAOK3, BMI1, RAB37, DDX27, CHID1, TMEM37, TSPAN4, GPBAR1, BHLHE41, QPCTL, MFSD1, SH3BP2, RGS1, SENP3, PPM1M, KCNK13, SAMD1, LMO2, SPMIP3, DCAF12, RAMP2, HMGN2, PPP1R9B, ADAM8, ZMIZ1, CCL3, DNMT3A, GNA15, PFKFB3, PHC2, CSF2RA, NAMPT, NR1D1, TUBGCP6, WDFY4, SORL1, CDK13, MAP3K8, NISCH, SERPINH1, PARVB, CD63, ITGAD, FAM89B, NFKB1, IRF2BP2, DMXL2, KIAA0930, GPX4, LDB1, PIK3CD, NT5C2, IRF1, PLAU, BRD1, SULT1A1, CALHM6, RCBTB2, IFNGR2, TBC1D24, SOCS2, ZNF331, THRA, CIC, ACOT11, SBNO2, C1GALT1, GAS7, KIF5B, SERPINF1, SDC3, CLN6, AMPD2, VSTM4, FXYD3, ARL8A, RHOH, GSG1, VASN, RREB1, RAB7B, LSP1, NFX1, PPM1J, APIP, NPRL3, NCF2, BCL6, CASP4, DXO, MAFG, HNRNPL, TMEM140, SLC26A11, ALYREF, PAX8, MAPKAP1, S100A9, SMARCD3, PLCD3, TK2, GADD45B, FZD7, RPS6KA1, CCDC57, CASTOR1, CTBP2, CSTF1, ACTR1B, HIBADH, TMC6, TMIGD3, HAVCR2, ABCG1, NR3C1, COMT, SLC15A3
Column: CTM2-14-e1595-s003.xlsx-subcluster_promoter_genes-cluster_3

Paper: PMC10905544 (part 2 of 3)
